Paper: PMC4429309
Source: Rummagene, which extracts columns of genes from supplementary tables. Genes are given as human symbols even where the study used another organism, and not in the table's order.

Column: v1.xml-Table_1-Gene
Genes (20): BCAT1 CDH10 CHAD CORIN DKK1 EDIL3 GRIA3 GULP1 HAPLN1 HHIPL2 HTR4 KCNJ16 LCN1 MAN1A1 MMP16 OXR1 P2RY14 PDE3B PDZRN4 TYRP1

Column: v1.xml-Table_2-Gene
Genes (20): ADIRF CLCN3 CPD CTNND2 DKK1 FADS2 GCLC LRP5 MAN1A1 NDRG2 NMB PAM PGAM2 PHLDA1 PPARG PPP1R3C RNF130 SNCA SOD3 VCAN
